Source: Rummagene, which extracts columns of genes from supplementary tables. Genes are given as human symbols even where the study used another organism, and not in the table's order.

Genes (9): ABCA1, APOA1, APOA4, APOA5, APOB, APOC3, BUD13, CETP, CILP2
Column: Table2.XLSX-Hoja1-Unnamed_3
Caption: Click here for additional data file

Genes (177): A2ML1, ABCA1, ABCA8, ABCB11, ABCG4, ABCG5, ABCG8, ABO, ADH5, AKR1C4, AKT1, ALOX5, AMPD3, ANGPTL1, ANGPTL3, ANGPTL4, ANGPTL8, ANXA9, APOA1, APOA2, APOA4, APOA5, APOB, APOC3, APOE, APOH, ARL15, ASAP3, ATG7, BRAP, BRCA2, BUD13, CAPN3, CD36, CERS2, CETP, CILP2, CITED2, CMIP, CMTM6, COBLL1, CPS1, CSNK1G3, CTF1, CUBN, CYP1A1, CYP26A1, CYP7A1, DAGLB, DGAT2, DLG4, DNAH11, EHBP1, ERGIC3, EVI5, FADS1, FADS2, FADS3, FAM117B, FAM13A, FN1, FRK, FRMD5, FTO, GALNT2, GCK, GCKR, GPAM, GPR146, GSK3B, HAS1, HBS1L, HDGF, HFE, HLA-B, HMGCR, HNF1A, HNF4A, HPR, IKZF1, INSIG2, INSR, IRF2BP2, IRS1, JMJD1C, KAT5, KCNK17, KLF14, KLF4, KLHL8, LACTB, LCAT, LDLR, LDLRAP1, LILRA3, LIPC, LIPG, LPA, LPL, LRP1, LRP4, LRPAP1, MAFB, MAMSTR, MAP3K1, MARCHF8, MC4R, MET, MLXIPL, MOGAT2, MPP3, MSL2, MTARC1, MTMR3, MVK, MYLIP, NAT2, NPC1L1, NR0B2, NR1H2, NR1H3, NYNRIN, OR4C46, OSBPL7, PABPC4, PCCB, PCSK9, PDE3A, PDXDC1, PEPD, PGS1, PHC1, PHLDB1, PIGV, PINX1, PLA2G6, PLEC, PLTP, PMVK, PNPLA3, PPARA, PPP1R3B, PXK, RAB3GAP1, RAF1, RBM5, RSPO3, SBNO1, SCARB1, SETD2, SLC16A11, SLC16A13, SLC39A8, SNX13, SNX5, SORT1, SOX17, SPTLC3, SPTY2D1, ST3GAL4, STAB1, STARD3, TIMD4, TMEM176A, TOM1, TOP1, TRIB1, TRPS1, TTC39B, UBASH3B, UBE2L3, UGT1A1, VEGFA, VIM, VLDLR, ZNF648, ZNF664
Column: Table1.XLSX-Candidate_genes-Symbol
Caption: Click here for additional data file

Paper: PMC9164108
